Paper: PMC5802025
Source: Rummagene, which extracts columns of genes from supplementary tables. Genes are given as human symbols even where the study used another organism, and not in the table's order.

Column: or-39-03-1034.nxml--Gene
Caption: obviously expressed (fold change ≥1.5) in the SKOV3-ip-Goserelin group compared with the SKOV3-ip-PBS group (**Table III**)  Nine differentially expressed genes (fold change ≥1.5) were screened in the SKOV3-ip-Goserelin groupBCL2L10BIKCASP14FASLGIL10PYCARDTNFRSF1BTNFSF8TP73
Genes (12): AKT1, BCL2L10, BIK, CASP14, FASLG, FOXO1, GAPDH, IL10, PYCARD, TNFRSF1B, TNFSF8, TP73

Column: or-39-03-1034.nxml--Gene_name
Genes (9): BCL2L10, BIK, CASP14, FASLG, IL10, PYCARD, TNFRSF1B, TNFSF8, TP73
